Source: Rummagene, which extracts columns of genes from supplementary tables. Genes are given as human symbols even where the study used another organism, and not in the table's order.

Genes (12): ASCL2, DDIT4, GAPDH, HOGA1, HTR1D, IFI6, IL6, INHBE, MATR3, NUPR1, TLR4, VAMP7
Column: Supplemental_Tables.docx-0-Gene

Paper: PMC12536359
